Paper: PMC10901332
Gene lists read by software from the paper's tables and supplementary files (Rummagene). Names were converted to human gene symbols, whatever the organism studied; row order is not kept.

Column: pone.0299750.s002.xlsx-Sheet1-S1_Table_List_of_the_newly_generated_mitochondria-related_gene_set
Genes (822): AATF, ABAT, ABCB7, ABCB8, ABCD1, ABCD2, ABCF2, ABL1, ACAA1, ACAA2, ACAD8, ACAD9, ACADL, ACADM, ACADS, ACADSB, ACADVL, ACAT1, ACE2, ACO2, ACOT9, ACOX1, ACP6, ACSL1, ACSS2, ADGRB1, AFG3L2, AGAP3, AGT, AGTR1, AGTR2, AGXT2, AIFM1, AK2, AK4, AKR1C3, AKT1, ALAS1, ALDH2, ALOX12, ALOX5, AMT, ANKZF1, ANXA1, ANXA7, APAF1, APEX1, APOA4, APP, AQP1, ARF4, ARG1, ARG2, ASS1, ATF2, ATG5, ATP2B4, ATP7A, ATPAF2, AXL, AZIN1, BAK1, BAX, BCAT2, BCKDHA, BCKDHB, BCKDK, BCL2, BCL2A1, BCL2L1, BCO2, BCS1L, BDH1, BECN1, BID, BIK, BIRC2, BIRC3, BMP7, BNIP3, BNIP3L, BRCA1, BSG, BST1, BTK, C1QBP, CA5A, CA5B, CAD, CALM1, CAMK4, CAMKK2, CAMKMT, CARM1, CASP2, CASP3, CASP6, CASP7, CASP8, CASP9, CASQ1, CAT, CAV1, CBARP, CBX8, CCNA2, CCS, CD177, CD34, CD36, CD40, CD47, CDC42BPB, CDK2, CDKN1A, CFLAR, CHD9, CHUK, CKMT2, CLCN3, CLEC7A, CLN3, CLPX, CNNM4, CNOT7, COA1, COQ10A, COQ10B, COQ7, COX10, COX11, COX14, COX15, COX17, COX18, COX20, COX4I1, COX5A, COX5B, COX6A1, COX6A2, COX6B1, COX6C, COX7A1, COX7A2, COX7A2L, COX7B, COX7C, COX8A, COXFA4, CPOX, CPS1, CPT1A, CRAT, CREB1, CREBBP, CRK, CROT, CRP, CRTC1, CRTC2, CRTC3, CRY1, CRYAB, CRYGD, CS, CTNS, CX3CR1, CYB5A, CYB5B, CYB5R3, CYB5R4, CYBA, CYBB, CYC1, CYP11A1, CYP11B1, CYP11B2, CYP1A1, CYP1A2, CYP1B1, CYP20A1, CYP27A1, CYP27B1, CYP2E1, CYP7A1, D2HGDH, DAP3, DBT, DDAH1, DDIT4, DDX28, DECR1, DFFA, DFFB, DGUOK, DHFR, DHODH, DIABLO, DLAT, DLD, DLST, DNASE2, DNM1L, DNM2, DPEP1, DRD5, DUOX1, DUOX2, DUOXA1, DUOXA2, DUT, DYNLL1, ECHS1, ECI1, ECI2, ECSIT, ECT2, EDN1, EGFR, EHHADH, EIF6, EMC8, ENDOG, EPX, ERCC6L2, ERN1, ESRRA, ETFA, ETFB, ETFDH, ETS1, EZH2, F2, F2RL1, FABP1, FAHD1, FAM3A, FANCC, FARS2, FARSA, FBLN5, FBXL4, FDX1, FDXR, FECH, FER, FH, FIBP, FOS, FOXM1, FOXO1, FPGS, FPR2, FXN, FYN, G6PD, GABPA, GABPB1, GADD45A, GATB, GATM, GBF1, GCDH, GCFC2, GCH1, GCHFR, GCK, GFM1, GLA, GLO1, GLRX2, GLS2, GLUD1, GLUD2, GLYAT, GNAI2, GNAI3, GNAS, GNLY, GOT2, GPD2, GPR37, GPR37L1, GPX1, GPX3, GPX4, GRB10, GRB2, GRIN1, GSTP1, GSTZ1, HADH, HADHA, HADHB, HAGH, HAX1, HBA1, HBA2, HBB, HBD, HBE1, HBG2, HBM, HBQ1, HBZ, HCCS, HCFC1, HDAC2, HDAC3, HDAC4, HDAC6, HELZ2, HGF, HIF1A, HK1, HK2, HMGCL, HMGCS2, HNRNPD, HP, HSF1, HSP90AA1, HSP90AB1, HSPA9, HSPD1, HTATSF1, HTRA2, HVCN1, ICAM1, IDH2, IDH3A, IDH3B, IDH3G, IFI6, IFNG, IL10, IL18RAP, IL19, IL1B, IL6, IMMP2L, IMMT, IMP3, IMPACT, INSR, ITGAM, ITGB2, IVD, JAK2, JUN, KCNC2, KDM6B, KLF2, KLF4, L2HGDH, LARS2, LCAT, LDHA, LDHAL6A, LDHAL6B, LDHB, LDHC, LEP, LGALS3, LMF2, LONP1, LPO, LRPPRC, LRRK2, LYPLA2, MAOA, MAOB, MAP1LC3A, MAP3K1, MAP3K5, MAPK1, MAPK13, MAPK14, MAPK3, MAPK7, MAPK8, MAPK9, MAPT, MAST1, MB, MBD3, MCAT, MDH2, ME1, ME2, ME3, MED1, MEF2C, MEF2D, MET, METTL17, MFN2, MIPEP, MLYCD, MMP2, MMP3, MMP8, MMP9, MPC1, MPC2, MPO, MPST, MPV17, MPV17L, MRPL11, MRPL12, MRPL13, MRPL15, MRPL16, MRPL17, MRPL18, MRPL19, MRPL2, MRPL20, MRPL22, MRPL24, MRPL28, MRPL3, MRPL33, MRPL34, MRPL35, MRPL39, MRPL4, MRPL42, MRPL44, MRPL48, MRPL49, MRPL57, MRPL9, MRPS10, MRPS11, MRPS12, MRPS14, MRPS15, MRPS16, MRPS17, MRPS18A, MRPS18B, MRPS18C, MRPS2, MRPS22, MRPS27, MRPS28, MRPS30, MRPS31, MRPS33, MRPS34, MRPS35, MRPS7, MT3, MTCH1, MTCH2, MTERF1, MTERF3, MTHFD1, MTHFD2, MTIF2, MTO1, MTOR, MTR, MTRF1, MTX1, MTX2, MYB, MYEF2, NBN, NCAPH2, NCF1, NCF2, NCF4, NCOA1, NCOA2, NCOA6, NCOR1, NDUFA1, NDUFA10, NDUFA11, NDUFA12, NDUFA13, NDUFA2, NDUFA3, NDUFA5, NDUFA6, NDUFA7, NDUFA8, NDUFA9, NDUFAB1, NDUFAF1, NDUFAF2, NDUFAF3, NDUFAF4, NDUFAF5, NDUFAF6, NDUFAF7, NDUFB1, NDUFB10, NDUFB11, NDUFB2, NDUFB3, NDUFB4, NDUFB5, NDUFB6, NDUFB7, NDUFB8, NDUFB9, NDUFC1, NDUFS1, NDUFS2, NDUFS3, NDUFS4, NDUFS5, NDUFS6, NDUFS7, NDUFS8, NDUFV1, NDUFV2, NDUFV3, NET1, NFE2L2, NFS1, NNT, NOS1, NOS2, NOS3, NOX1, NOX3, NOX4, NOXA1, NOXO1, NPIPA1, NQO1, NQO2, NR1D1, NR3C1, NR4A3, NRF1, NT5M, NUBPL, OAT, OAZ3, OGDH, OSER1, OTC, OXA1L, P2RX4, PAGE4, PARK7, PARL, PAWR, PAX2, PC, PCCA, PCCB, PCGF2, PCK2, PCNA, PDCD10, PDE8A, PDGFB, PDGFD, PDGFRA, PDGFRB, PDHA1, PDHA2, PDHB, PDHX, PDK1, PDK2, PDK3, PDK4, PDP1, PDP2, PDPR, PERM1, PID1, PIKFYVE, PIN4, PINK1, PKD2, PKLR, PLA2G1B, PLA2G2A, PLA2R1, PLEKHA1, PLIN5, PM20D1, PMAIP1, PMPCB, PNPT1, POLG, POLG2, POLR1B, POLR3B, POLRMT, PON3, POR, PPA1, PPARA, PPARD, PPARGC1A, PPARGC1B, PPIF, PPM1B, PPOX, PPP3CA, PPP5C, PPRC1, PRCP, PRDX1, PRDX2, PRDX3, PRDX4, PRDX5, PRDX6, PREPL, PREX1, PRG3, PRKAA1, PRKCD, PRPF6, PTGIS, PTGS2, PTK2B, PTPRK, PTX3, PXDN, PXDNL, PXN, PYCR1, PYGB, R3HCC1L, RAB27A, RAC1, RAC2, RAF1, RAN, RELA, RFK, RGN, RHOB, RIPK1, RIPK3, RNF112, RNF41, ROCK2, ROMO1, RORA, RPAIN, RPS3, RXRA, SARDH, SBNO2, SCO1, SDHA, SDHB, SDHC, SDHD, SESN1, SESN2, SESN3, SETX, SFTPD, SH3PXD2A, SH3PXD2B, SHB, SHMT2, SIGMAR1, SIRPA, SIRT1, SIRT2, SIRT3, SIRT4, SIRT5, SLC16A1, SLC16A3, SLC16A8, SLC18A2, SLC1A1, SLC1A2, SLC1A3, SLC25A1, SLC25A10, SLC25A11, SLC25A12, SLC25A13, SLC25A14, SLC25A17, SLC25A20, SLC25A21, SLC25A22, SLC25A27, SLC25A28, SLC25A3, SLC25A31, SLC25A32, SLC25A33, SLC25A36, SLC25A37, SLC25A38, SLC25A4, SLC25A40, SLC25A5, SLC30A10, SLC30A9, SLC3A1, SLC9A6, SLF2, SMAD3, SMARCD3, SMCP, SMPD3, SNCA, SOD1, SOD2, SOD3, SP1, SPG7, SPHK1, SPHK2, SPR, SRC, SSBP1, STAR, STARD3, STK17A, STK25, STK26, SUCLA2, SUCLG1, SUCLG2, SUPV3L1, SURF1, SYK, TACO1, TAT, TBCB, TBL1X, TBL1XR1, TFAM, TFAP2A, TFB1M, TFB2M, TGFB1, TGFBR2, TGS1, THBS1, TICAM1, TIGAR, TIMM10, TIMM10B, TIMM13, TIMM17A, TIMM17B, TIMM22, TIMM23, TIMM44, TIMM8A, TIMM8B, TIMM9, TIMMDC1, TK2, TLR2, TLR4, TMEM106A, TMEM126B, TMEM186, TNF, TNFAIP3, TNFSF10, TOMM20, TOMM22, TOMM34, TOMM40, TP53, TP53AIP1, TPM1, TPO, TRAF2, TRAP1, TREX1, TRPC6, TRPM2, TSFM, TSPO, TST, TUSC2, TXN, TXN2, TXNRD2, TYROBP, UCP1, UCP2, UCP3, UQCR10, UQCR11, UQCRB, UQCRC1, UQCRC2, UQCRFS1, UQCRH, UQCRQ, USP46, VAV1, VDAC1, VDAC2, VDAC3, WARS2, WDR35, XDH, XIAP, YARS2, YME1L1, YWHAE, ZNF205, ZNF277, ZNF33B
